Gene lists read by software from the paper's tables and supplementary files (Rummagene). Names were converted to human gene symbols, whatever the organism studied; row order is not kept.

Genes (248): ABCB1, ADGRB3, AFDN, AKT1, AKT2, ALK, AMER1, APC, AR, ARAF, ARID1A, ARID1B, ARID2, ASCL4, ASXL1, ATM, ATR, ATRX, AXIN2, AXL, BAP1, BARD1, BAX, BCL2, BCL2L11, BCR, BLM, BRAF, BRCA1, BRCA2, BRD4, BRIP1, BTK, CBL, CBLB, CCNE1, CDA, CDH1, CDK12, CDK8, CDKN1B, CDKN1C, CDKN2A, CDKN2B, CDKN2C, CEBPA, CEP57, CHD4, CHD8, CHEK1, CREBBP, CTCF, CTLA4, CTNNB1, CUL3, CYLD, CYP2A6, CYP2B6, CYP2D6, CYP3A4, DDR2, DENND1A, DICER1, DLL3, DOT1L, DPYD, EGFR, EMSY, EP300, EPAS1, EPHA2, EPHA3, EPHA5, ERBB3, ERBB4, ERCC1, ERCC2, ERCC5, ESR1, ETV4, EXT1, FANCC, FANCD2, FANCG, FANCM, FAT1, FBXW7, FGFR1, FGFR2, FGFR3, FGFR4, FLCN, FLT1, FLT4, FOXA1, FOXL2, GATA1, GATA4, GATA6, GNA11, GNAQ, GNAS, GRIN2A, GRM3, GRM8, GSTM1, GSTP1, GSTT1, HDAC2, HGF, IDH1, IFNA6, IFNG, IFNGR2, IGF1R, IKBKE, IL7R, IRF2, JAK1, JAK3, JARID2, KDM5A, KDR, KMT2A, KMT2B, KMT2C, KRAS, LHCGR, LMO1, LRP1B, LZTR1, MAP2K1, MAP2K4, MAP3K1, MECOM, MED12, MET, MLH1, MPL, MRE11, MSH2, MSH6, MTHFR, MTOR, MUTYH, MYC, MYCL, MYCN, NBN, NF1, NF2, NFE2L2, NKX2-1, NOTCH1, NOTCH2, NOTCH3, NPM1, NQO1, NRAS, NRG1, NSD1, NTRK1, NTRK2, NTRK3, PALLD, PARP1, PARP2, PBRM1, PDE11A, PDGFRA, PDGFRB, PDK1, PGR, PIK3C3, PIK3CA, PIK3CD, PIK3R1, PIK3R2, PKHD1, PLAG1, PLCB4, PLK1, PMS1, POLD1, POLE, PPARD, PPP2R1A, PRDM1, PREX2, PRF1, PRKAR1A, PRKN, PTCH1, PTEN, PTK2, PTPN11, PTPN13, QKI, RAD50, RAD51B, RAD51D, RAF1, RB1, RECQL4, RET, RICTOR, RNF43, ROS1, RPTOR, RUNX1, SDHA, SETBP1, SETD2, SLC3A2, SMAD3, SMAD4, SMARCA4, SMARCB1, SOCS1, SPRY4, SRC, STAG2, STK11, TAP1, TAP2, TEK, TERT, TGFBR2, THADA, TNFAIP3, TNFRSF11A, TOP1, TOP2A, TP53, TP63, TPMT, TSC1, TSC2, TSHR, TUBB3, U2AF1, UGT1A1, VEGFA, WRN, XPC, XRCC1, YAP1, ZNF703
Column: 12885_2022_9279_MOESM3_ESM.xlsx-sheet1-Gene
Caption: Additional file 3: Table S3. List of all detected alterations and TMB in Chinese cohort

Genes (396): ADH1B, AIP, AKT1, AKT2, AKT3, ALDH2, ALK, APC, AR, ARAF, ARID1A, ARID1B, ARID2, ARID5B, ASCL4, ASXL1, ATF1, ATIC, ATM, ATR, ATRX, AURKA, AURKB, AXIN2, AXL, B2M, BAD, BAK1, BAP1, BARD1, BAX, BCL2, BCR, BIRC3, BLM, BMPR1A, BRAF, BRCA1, BRCA2, BRD4, BRIP1, BTG2, BTK, BUB1B, CASP8, CBL, CBLB, CCND1, CCNE1, CD74, CDA, CDC73, CDH1, CDK10, CDK12, CDK4, CDK6, CDK8, CDKN1A, CDKN1B, CDKN1C, CDKN2A, CDKN2B, CDKN2C, CEBPA, CEP57, CHD4, CHD8, CHEK1, CHEK2, CREBBP, CRKL, CSF1R, CTCF, CTLA4, CTNNB1, CUL3, CUX1, CXCR4, CYLD, CYP19A1, CYP2A13, CYP2A6, CYP2A7, CYP2D6, CYP3A5, CYSLTR2, DAXX, DDR2, DENND1A, DHFR, DICER1, DLL3, DNMT3A, DOT1L, DPYD, DUSP2, EGFR, EIF1AX, EP300, EPAS1, EPCAM, EPHA2, EPHA3, EPHA5, ERBB3, ERBB4, ERCC1, ERCC2, ERCC3, ERCC4, ERCC5, ESR1, ETV1, ETV4, ETV5, ETV6, EWSR1, EXT1, EXT2, EZH2, EZR, FANCA, FANCC, FANCD2, FANCE, FANCF, FANCG, FANCI, FANCL, FANCM, FAT1, FBXW7, FGF19, FGFR1, FGFR2, FGFR3, FGFR4, FH, FLCN, FLT3, FLT4, FOXA1, FOXL2, FOXP1, FRG1, GATA1, GATA2, GATA3, GATA4, GATA6, GNA11, GNAQ, GNAS, GRIN2A, GRM3, GRM8, GSTM1, GSTM4, GSTP1, GSTT1, HDAC2, HDAC9, HGF, HLA-A, HNF1A, HNF1B, HRAS, IDH1, IDH2, IFNA6, IFNB1, IFNE, IFNG, IFNGR1, IFNGR2, IGF1R, IGF2, IKBKE, IKZF1, IL7R, INPP4B, IRF2, JAK1, JAK2, JAK3, JARID2, JUN, KDM5A, KEAP1, KIF1B, KIT, KITLG, KLLN, KMT2B, KMT2C, KRAS, LHCGR, LMO1, LRP1B, LYN, LZTR1, MAP2K4, MAP3K1, MAP3K4, MAX, MCL1, MDM2, MDM4, MECOM, MED12, MEF2B, MEN1, MET, MGMT, MITF, MLH1, MLH3, MLLT1, MLLT3, MPL, MSH2, MSH6, MTHFR, MTOR, MUTYH, MYC, MYCN, MYD88, MYH9, NAT1, NBN, NCOR1, NF1, NF2, NFE2L2, NFKBIA, NKX2-1, NOTCH1, NOTCH2, NOTCH3, NPM1, NQO1, NRAS, NRG1, NSD1, NTRK1, NTRK2, NTRK3, NUTM1, PAK3, PALB2, PALLD, PARP1, PARP2, PAX5, PBRM1, PDE11A, PDGFRA, PDGFRB, PDK1, PGR, PHOX2B, PIK3C3, PIK3CA, PIK3CD, PIK3R1, PIK3R2, PKHD1, PLAG1, PLCB4, PLK1, PMS1, PMS2, POLD1, POLD3, POLE, POLH, POT1, PPARD, PPP2R1A, PRDM1, PREX2, PRF1, PRKACA, PRKAR1A, PRKCI, PRKDC, PRSS1, PRSS3, PTCH1, PTEN, PTK2, PTPN11, PTPN13, QKI, RAC1, RAC3, RAD50, RAD51, RAD51B, RAD51C, RAD51D, RAD54L, RAF1, RARA, RARG, RASGEF1A, RB1, RECQL4, RELN, RET, RHOA, RICTOR, RNF43, ROS1, RPTOR, RRM1, RUNX1, RUNX1T1, SBDS, SDC4, SDHA, SDHB, SDHC, SDHD, SETBP1, SETD2, SF3B1, SGK1, SKP2, SLC34A2, SLC3A2, SMAD2, SMAD3, SMAD4, SMAD7, SMARCA4, SMARCB1, SMO, SOCS1, SOS1, SOX2, SPOP, SPRED1, SPRY4, SRC, SRSF2, SRY, STAG2, STAT3, STK11, STMN1, SUFU, TACC3, TAP1, TAP2, TEK, TEKT4, TERT, TET2, TGFBR2, THADA, TMEM127, TMPRSS2, TNFAIP3, TNFRSF11A, TNFRSF14, TNFRSF19, TNFSF11, TOP1, TOP2A, TP53, TP63, TPMT, TSC1, TSC2, TSHR, TTF1, TUBB3, TYMS, U2AF1, UGT1A1, VAMP2, VEGFA, VHL, WAS, WRN, WT1, XPA, XPC, XRCC1, XRCC2, YAP1, ZNF217, ZNF703
Column: 12885_2022_9279_MOESM1_ESM.xlsx-425_gene_list-ABCB1_MDR1
Caption: Additional file 1: Table S1. List of 425 targeted sequencing genes

Paper: PMC8855595
